Source: Rummagene, which extracts columns of genes from supplementary tables. Genes are given as human symbols even where the study used another organism, and not in the table's order.

Genes (58): ADAMTS9, AHI1, ANKS6, ARL13B, ARL3, ARMC9, ATXN10, B9D1, B9D2, C2CD3, CC2D2A, CEP104, CEP120, CEP164, CEP290, CEP41, CEP83, CPLANE1, CSPP1, DCDC2, FAM149B1, HYLS1, IFT172, IFT74, INPP5E, INVS, IQCB1, KATNIP, KIAA0586, KIAA0753, KIF7, MAPKBP1, MKS1, NEK8, NPHP1, NPHP3, NPHP4, OFD1, PDE6D, PIBF1, RPGRIP1L, SDCCAG8, SUFU, TCTN1, TCTN2, TCTN3, TMEM107, TMEM138, TMEM216, TMEM218, TMEM231, TMEM237, TMEM67, TOGARAM1, TTC21B, TXNDC15, WDR19, ZNF423
Column: v1.xml-Table_1-Human_genea

Genes (51): AHI1, ANKS6, ARL13B, ARL3, ARMC9, B9D1, B9D2, CC2D2A, CEP104, CEP120, CEP164, CEP290, CEP41, CEP83, CPLANE1, CSPP1, DCDC2, FAM149B1, GLIS2, IFT74, INPP5E, INVS, IQCB1, KATNIP, KIAA0586, KIAA0753, KIF7, MAPKBP1, MKS1, NEK8, NPHP1, NPHP3, NPHP4, OFD1, PDE6D, PIBF1, RPGRIP1L, SDCCAG8, SUFU, TCTN1, TCTN2, TCTN3, TMEM107, TMEM218, TMEM231, TMEM237, TMEM67, TOGARAM1, TTC21B, WDR19, ZNF423
Column: v1.xml-Table_1-Notation

Paper: PMC9437135
